Paper: PMC7750421
Gene lists read by software from the paper's tables and supplementary files (Rummagene). Names were converted to human gene symbols, whatever the organism studied; row order is not kept.

Column: main.nxml--Unnamed_3
Caption: 8, BRCA1 (n = 2), RAD54B (n = 2), and PALB2 (n = 1) (**Table 2**)  HRR genes with germline- or somatic-variants and their frequenciesGeneATMATRATRIPBRCA1BRIP1CDK12CHEK2ERCC4EXO1FAAP100FANCBFANCGFANCMMUS81NONOPALB2POLQRAD50RAD51BRECQL4RIF1SETMARSFPQSLX4SMC1ATOPBP1TP53BP1USP11WRN
Genes (29): ATM, ATR, ATRIP, BRCA1, BRIP1, CDK12, CHEK2, ERCC4, EXO1, FAAP100, FANCB, FANCG, FANCM, MUS81, NONO, PALB2, POLQ, RAD50, RAD51B, RECQL4, RIF1, SETMAR, SFPQ, SLX4, SMC1A, TOPBP1, TP53BP1, USP11, WRN
